Source: Rummagene, which extracts columns of genes from supplementary tables. Genes are given as human symbols even where the study used another organism, and not in the table's order.

Genes (9): EGFR, BAX, TIMP2, IL10, MMP9, MMP2, SLC5A5, EGF, IFI27
Column: ijms-26-05199.nxml-Table_2-Target

Paper: PMC12155144
